Gene lists read by software from the paper's tables and supplementary files (Rummagene). Names were converted to human gene symbols, whatever the organism studied; row order is not kept.

Genes (18): ROS1, ATF4, IDO2, CNR2, DDIT3, WAS, TRPV1, HYCC1, BCL2, RPS6KB1, GSDME, TRIB3, OPN1MW, CNR1, TNFRSF10B, E2F1, XBP1, MAPK8
Column: 12935_2025_Article_3870.nxml-Table_2-Abbreviation

Paper: PMC12178001
